Paper: PMC12606316
Gene lists read by software from the paper's tables and supplementary files (Rummagene). Names were converted to human gene symbols, whatever the organism studied; row order is not kept.

Column: 41467_2025_64381_MOESM5_ESM.xlsx-1-Unnamed_1
Genes (136): ABI3BP, AEBP1, AGRN, BCAN, BGN, BMPER, CHADL, COL11A1, COL11A2, COL12A1, COL15A1, COL18A1, COL1A1, COL1A2, COL21A1, COL22A1, COL23A1, COL25A1, COL26A1, COL27A1, COL3A1, COL4A1, COL4A2, COL4A5, COL4A6, COL5A1, COL5A2, COL5A3, COL6A1, COL6A2, COL6A3, COL7A1, COL9A1, COL9A2, COL9A3, CRELD2, CRISPLD1, CRISPLD2, CTHRC1, DCN, ECM1, ECM2, EDIL3, EFEMP2, EGFLAM, ELN, EMID1, EMILIN1, EMILIN2, EYS, FBLN1, FBLN2, FBLN5, FBLN7, FBN1, FGL2, FN1, FRAS1, GAS6, GLDN, HAPLN2, HAPLN3, HMCN1, HSPG2, IGFBP2, IGFBP3, IGFBP4, IGFBP5, IGFBP7, IGFBPL1, KCP, LAMA1, LAMA4, LAMA5, LAMB1, LAMB2, LAMB3, LAMC1, LAMC3, LGI1, LGI4, LRG1, LTBP1, LTBP3, LTBP4, LUM, MATN2, MATN3, MFAP4, MFGE8, MGP, MMRN1, MMRN2, MXRA5, NCAN, NDNF, NELL2, NID1, NID2, NTN1, NTN4, NTNG1, NTNG2, OGN, PCOLCE, PRELP, RSPO2, SLIT1, SMOC1, SPARC, SPARCL1, SPOCK1, SPOCK2, SPOCK3, SPON1, SPON2, SPP1, SRGN, SRPX, SVEP1, TGFBI, THBS1, THBS2, THBS3, THSD4, TNC, TNR, TNXB, TSKU, VCAN, VWA1, VWA3A, VWA3B, VWA5A, VWA5B2, VWF

Column: 41467_2025_64381_MOESM5_ESM.xlsx-1-Unnamed_7
Genes (280): A2M, A2ML1, ADAM11, ADAM12, ADAM15, ADAM28, ADAM9, ADAMTS1, ADAMTS12, ADAMTS13, ADAMTS17, ADAMTS18, ADAMTS2, ADAMTS3, ADAMTS4, ADAMTS5, ADAMTS6, ADAMTS7, ADAMTS8, ADAMTS9, ADAMTSL2, ADAMTSL3, ANGPT1, ANGPT2, ANGPTL1, ANGPTL2, ANGPTL4, ANXA1, ANXA11, ANXA2, ANXA3, ANXA4, ANXA5, ANXA6, ANXA7, BDNF, BMP1, BMP2, BMP3, BMP4, BMP6, BMP7, BMP8B, BRINP2, BRINP3, C1QA, C1QB, C1QC, C1QL1, C1QL2, C1QL3, C1QTNF1, C1QTNF2, C1QTNF4, C1QTNF6, CBLN1, CBLN2, CBLN3, CBLN4, CCBE1, CCL2, CCL28, CCL3, CCL4, CCL4L2, CD109, CHRD, CLEC11A, CLEC14A, CLEC18A, CLEC18B, CLEC1A, CLEC2B, CLEC2D, CLEC4A, CLEC7A, COLEC11, COLEC12, CRHBP, CRLF1, CSF1, CSPG4, CSPG5, CST3, CTF1, CTSA, CTSB, CTSC, CTSD, CTSH, CTSK, CTSL, CTSO, CTSS, CTSZ, CX3CL1, CXCL1, CXCL12, CXCL14, CXCL2, CXCL8, EGFL7, EGLN3, ELFN1, ELFN2, EMCN, F12, F13A1, FGF1, FGF12, FGF14, FGF18, FGF2, FGF7, FGF9, FGFBP3, FLT3LG, FREM1, FREM2, FRZB, FST, FSTL1, GDF10, GDF15, GDF6, GPC1, GPC2, GPC3, GPC4, GPC5, HBEGF, HGF, HMSD, HPSE, HTRA1, HTRA3, HYAL2, HYAL3, IGF1, IL10, IL11, IL12A, IL15, IL17D, IL18, IL1RN, IL23A, IL34, INHA, INHBA, INHBB, ITIH5, KITLG, LEFTY1, LGALS1, LGALS3, LGALS4, LGALS9, LOX, LOXL1, LOXL2, LOXL3, MASP1, MDK, MEGF10, MEGF11, MEGF6, MMP11, MMP14, MMP15, MMP17, MMP19, MMP2, MMP25, MMP28, MST1, MSTN, MUC1, NODAL, NRG2, NRG4, NTF3, OGFOD1, OSM, OVGP1, P4HA1, P4HA2, PAMR1, PCSK6, PDGFA, PDGFB, PDGFC, PDGFD, PGF, PIK3IP1, PLAT, PLAU, PLOD1, PLOD2, PLOD3, PLXDC1, PLXDC2, PLXNA1, PLXNA2, PLXNB1, PLXNC1, PLXND1, PRSS12, PRSS3, PSPN, PTN, S100A1, S100A10, S100A11, S100A13, S100A16, S100A2, S100A4, S100A6, S100A8, S100A9, S100B, SCUBE2, SDC1, SDC2, SDC3, SDC4, SEMA3A, SEMA3B, SEMA3C, SEMA3D, SEMA3F, SEMA3G, SEMA4A, SEMA4D, SEMA4F, SEMA5A, SEMA6A, SEMA6B, SEMA6C, SERPINB1, SERPINB6, SERPINB9, SERPINE1, SERPINE2, SERPINF1, SERPING1, SERPINH1, SERPINI1, SFRP1, SFRP2, SFTPD, ST14, SULF1, SULF2, TGFA, TGFB1, TGFB2, TGM2, TIMP1, TIMP2, TIMP3, TIMP4, TLL2, TNFSF10, TNFSF12, TNFSF13B, TNFSF9, VEGFA, VEGFB, VEGFC, VWC2, WFIKKN2, WIF1, WNT3, WNT4, WNT5A, WNT7A, WNT7B, WNT9A

Column: 41467_2025_64381_MOESM6_ESM.xlsx-in-Unnamed_1
Genes (674): A2M, A2ML1, ABI3BP, ACAN, ADAM10, ADAM11, ADAM12, ADAM15, ADAM17, ADAM18, ADAM19, ADAM20, ADAM22, ADAM23, ADAM28, ADAM32, ADAM33, ADAM8, ADAM9, ADAMTS1, ADAMTS10, ADAMTS12, ADAMTS13, ADAMTS14, ADAMTS15, ADAMTS16, ADAMTS18, ADAMTS19, ADAMTS2, ADAMTS20, ADAMTS3, ADAMTS4, ADAMTS5, ADAMTS6, ADAMTS7, ADAMTS8, ADAMTS9, ADAMTSL1, ADAMTSL2, ADAMTSL3, ADAMTSL4, AEBP1, AGRN, AGT, AMBN, AMBP, AMH, ANGPT1, ANGPT2, ANGPTL1, ANGPTL2, ANGPTL3, ANGPTL4, ANGPTL6, ANGPTL7, ANXA1, ANXA11, ANXA13, ANXA2, ANXA3, ANXA4, ANXA5, ANXA6, ANXA7, ANXA9, ARTN, ASPN, BCAN, BDNF, BGLAP, BGN, BMP1, BMP2, BMP3, BMP4, BMP6, BMP7, BMP8A, BMP8B, BMPER, BRINP2, BRINP3, BTC, C17orf58, C1QA, C1QB, C1QC, C1QL1, C1QL2, C1QL3, C1QL4, C1QTNF1, C1QTNF2, C1QTNF3, C1QTNF4, C1QTNF6, C1QTNF7, C1QTNF9, CBLN1, CBLN2, CBLN3, CBLN4, CCBE1, CCL2, CCL25, CCL27, CCL28, CCL3, CCL3L3, CCL4, CCL4L2, CCL5, CCL8, CCN1, CCN2, CD109, CD209, CELA2B, CFC1, CHAD, CHADL, CHRD, CHRDL1, CHRDL2, CILP, CILP2, CLCF1, CLEC11A, CLEC17A, CLEC18A, CLEC18B, CLEC19A, CLEC2B, CLEC2D, CLEC2L, CLEC4A, CLEC5A, CLEC7A, COCH, COL10A1, COL11A1, COL11A2, COL12A1, COL13A1, COL14A1, COL15A1, COL16A1, COL17A1, COL18A1, COL19A1, COL1A1, COL1A2, COL20A1, COL21A1, COL22A1, COL23A1, COL24A1, COL25A1, COL26A1, COL27A1, COL28A1, COL2A1, COL3A1, COL4A1, COL4A2, COL4A3, COL4A4, COL4A5, COL4A6, COL5A1, COL5A2, COL5A3, COL6A1, COL6A2, COL6A3, COL6A6, COL7A1, COL8A1, COL9A1, COL9A2, COL9A3, COLEC11, COLEC12, COLQ, COMP, CPAMD8, CPN2, CRELD1, CRELD2, CRHBP, CRIM1, CRISPLD1, CRISPLD2, CRLF1, CSF1, CSH1, CSPG4, CSPG5, CST3, CSTA, CSTB, CTF1, CTSA, CTSB, CTSC, CTSD, CTSF, CTSH, CTSK, CTSL, CTSO, CTSS, CTSV, CTSZ, CX3CL1, CXCL1, CXCL12, CXCL13, CXCL14, CXCL2, CXCL3, CXCL5, CXCL6, CXCL8, DCN, EBI3, ECM1, EDA, EDIL3, EFEMP1, EFEMP2, EGF, EGFL6, EGFL7, EGFL8, EGFLAM, EGLN1, EGLN2, EGLN3, ELFN1, ELFN2, ELN, EMCN, EMID1, EMILIN1, EMILIN2, EMILIN3, EREG, EYS, F10, F12, F13A1, F7, FAM20A, FAM20B, FAM20C, FBLN1, FBLN2, FBLN5, FBLN7, FBN1, FBN2, FBN3, FCN1, FGF1, FGF10, FGF11, FGF12, FGF13, FGF14, FGF17, FGF18, FGF19, FGF2, FGF22, FGF5, FGF7, FGF9, FGFBP2, FGFBP3, FGL2, FLG, FLT3LG, FN1, FNDC1, FNDC7, FRAS1, FREM1, FREM2, FREM3, FRZB, FST, FSTL1, FSTL3, GAS6, GDF10, GDF11, GDF15, GDF5, GDF6, GDF9, GH2, GLDN, GPC1, GPC2, GPC3, GPC4, GPC5, GPC6, GREM1, HAPLN1, HAPLN2, HAPLN3, HAPLN4, HBEGF, HCFC1, HCFC2, HGF, HGFAC, HHIP, HMCN1, HMCN2, HMSD, HPSE, HPSE2, HPX, HRNR, HSPG2, HTRA1, HTRA4, HYAL1, HYAL2, HYAL3, HYAL4, IGF1, IGFBP2, IGFBP3, IGFBP4, IGFBP5, IGFBP6, IGFBP7, IGFBPL1, IGSF10, IL10, IL11, IL12A, IL15, IL16, IL17D, IL18, IL1A, IL1B, IL34, IL5, IL7, IMPG1, IMPG2, INHA, INHBA, INHBB, INSL6, INTS14, INTS6L, ISM1, ISM2, ITIH2, ITIH4, ITIH5, KCP, KITLG, KY, LAMA1, LAMA2, LAMA3, LAMA4, LAMA5, LAMB1, LAMB2, LAMB3, LAMB4, LAMC1, LAMC2, LAMC3, LEFTY1, LEP, LGALS1, LGALS3, LGALS4, LGALS8, LGALS9, LGI1, LGI2, LGI4, LIF, LMAN1, LOX, LOXL1, LOXL2, LOXL3, LOXL4, LTA, LTBP1, LTBP2, LTBP3, LTBP4, LUM, MASP1, MASP2, MATN2, MATN4, MDK, MEGF10, MEGF11, MEGF6, MEGF8, MEGF9, MEP1B, MFAP1, MFAP2, MFAP3, MFAP4, MFAP5, MFGE8, MGP, MMP11, MMP14, MMP15, MMP16, MMP17, MMP19, MMP2, MMP21, MMP23B, MMP24, MMP25, MMP28, MMRN1, MMRN2, MST1, MSTN, MUC1, MUC12, MUC19, MUC20, MUC3A, MUC4, MUC6, MXRA5, NCAN, NDNF, NELL1, NELL2, NGLY1, NID1, NID2, NODAL, NPNT, NRG1, NRG2, NRG3, NRG4, NRTN, NTF3, NTN1, NTN4, NTN5, NTNG1, NTNG2, OGFOD1, OGFOD2, OGN, OTOG, OVGP1, P4HA1, P4HA2, P4HA3, P4HTM, PAMR1, PAPLN, PAPPA, PAPPA2, PARM1, PCOLCE, PCOLCE2, PCSK5, PCSK6, PDGFA, PDGFC, PDGFD, PGF, PIK3IP1, PLAT, PLAU, PLG, PLOD1, PLOD2, PLOD3, PLXDC1, PLXDC2, PLXNA1, PLXNA2, PLXNA3, PLXNA4, PLXNB1, PLXNB2, PLXNB3, PLXNC1, PLXND1, PODN, PODNL1, POMZP3, POSTN, PRELP, PRG4, PRL, PRSS12, PRSS3, PSPN, PTN, PXDN, PXDNL, PZP, RELN, RSPO1, RSPO2, RSPO3, RSPO4, S100A1, S100A10, S100A11, S100A13, S100A16, S100A2, S100A4, S100A6, S100A8, S100A9, S100B, S100G, S100P, SBSPON, SCUBE1, SCUBE2, SCUBE3, SDC1, SDC2, SDC3, SDC4, SEMA3A, SEMA3B, SEMA3D, SEMA3E, SEMA3F, SEMA4A, SEMA4B, SEMA4C, SEMA4D, SEMA4F, SEMA4G, SEMA5A, SEMA5B, SEMA6A, SEMA6B, SEMA6C, SEMA6D, SEMA7A, SERPINA1, SERPINB1, SERPINB6, SERPINB8, SERPINB9, SERPIND1, SERPINE1, SERPINE2, SERPINE3, SERPINF1, SERPING1, SERPINH1, SERPINI1, SERPINI2, SFRP1, SFRP2, SFRP4, SFTA2, SFTPB, SFTPD, SHH, SLIT1, SLIT2, SLIT3, SMOC1, SMOC2, SNED1, SPARC, SPARCL1, SPOCK1, SPOCK2, SPOCK3, SPON1, SPON2, SPP1, SRGN, SRPX, SRPX2, SULF1, SULF2, SVEP1, TCHH, TECTA, TGFA, TGFB1, TGFB2, TGFB3, TGFBI, TGM1, TGM2, THBS1, THBS2, THBS3, THBS4, THSD4, TIMP1, TIMP2, TIMP3, TIMP4, TLL1, TLL2, TNC, TNFAIP6, TNFSF10, TNFSF12, TNFSF13B, TNFSF14, TNFSF4, TNFSF9, TNR, TNXB, TPO, TSKU, VCAN, VEGFA, VEGFB, VEGFC, VIT, VTN, VWA1, VWA2, VWA3A, VWA3B, VWA5A, VWA5B1, VWA5B2, VWC2, VWC2L, VWCE, VWDE, VWF, WFIKKN1, WFIKKN2, WIF1, WNT11, WNT16, WNT2B, WNT3, WNT3A, WNT4, WNT5A, WNT5B, WNT7A, WNT7B, WNT8B, WNT9A, ZFP91, ZP3

Column: 41467_2025_64381_MOESM7_ESM.xlsx-in-Unnamed_1
Genes (239): A2M, ADAM11, ADAM12, ADAM18, ADAM32, ADAM33, ADAM7, ADAM8, ADAMTS12, ADAMTS13, ADAMTS14, ADAMTS19, ADAMTS2, ADAMTS20, ADAMTS4, ADAMTS5, ADAMTS6, ADAMTS9, AEBP1, AGRN, AMBP, ANGPTL1, ANGPTL3, ANXA1, ANXA11, ANXA6, ASPN, BCAN, BGLAP, BMP3, BMP8A, C1QB, C1QC, C1QL1, C1QTNF2, C1QTNF3, C1QTNF6, CBLN2, CBLN3, CBLN4, CCBE1, CCL19, CCL28, CCL5, CHRD, CHRDL2, CLEC11A, CLEC12A, CLEC18B, CLEC2D, CLEC4C, CLEC4G, COCH, COL14A1, COL27A1, COL4A4, COL4A6, COL6A2, COL6A3, COL7A1, CPAMD8, CRISPLD1, CRLF1, CSF1, CSPG5, CSTB, CTF1, CTHRC1, CTSB, CTSF, CTSH, CTSK, CTSO, CTSS, CX3CL1, CXCL12, CXCL14, DCN, DMBT1, DPT, EFEMP1, EFEMP2, EGFL6, EGLN2, EMCN, EMID1, F7, FBLN1, FBLN5, FBN1, FGF1, FGF2, FGF20, FGF9, FLG2, FN1, FREM1, FSTL1, GAS6, GDF9, GH1, GPC1, GPC3, HAPLN3, HAPLN4, HCFC2, HGF, HHIP, HMCN2, HYAL3, IGF1, IGFBP3, IGFBPL1, IGSF10, IHH, IL17B, IL17C, IL17D, IL26, IL34, IMPG2, INHA, INHBA, INHBB, ITIH5, KITLG, LAMB1, LAMB2, LAMB3, LGALS1, LGALS3, LGALS8, LGALS9, LGI1, LGI3, LIF, LMAN1, LOXL1, LOXL2, LRG1, LTB, LTBP3, LTBP4, LUM, MATN3, MDK, MEGF6, MEGF8, MFAP1, MMP11, MMP17, MMP3, MUC19, NCAN, NGF, NGLY1, NID1, NID2, NODAL, NPNT, NRTN, NTN3, NTN4, NYX, OGFOD1, OSM, PARM1, PCOLCE, PCOLCE2, PDGFA, PLG, PLOD1, PLOD2, PLXDC1, PLXNB1, PLXNC1, PODNL1, POSTN, PRELP, PRSS12, PXDN, RELN, S100A13, S100A16, S100B, S100P, SCUBE3, SDC2, SEMA3B, SEMA3C, SEMA3E, SEMA3F, SEMA4A, SEMA4B, SEMA4D, SEMA4G, SEMA6A, SEMA6B, SERPINB6, SERPINB8, SERPINB9, SERPINE2, SERPINE3, SERPING1, SERPINH1, SERPINI1, SFRP1, SFRP4, SFTA2, SFTPD, SPARC, SPARCL1, SPON1, SPON2, SPP1, SULF1, SVEP1, TECTB, TGFA, TGFB2, THBS3, THSD4, TIMP2, TIMP3, TMPRSS15, TNC, TNFSF12, TNFSF13, TNFSF15, TNFSF4, TNXB, VEGFB, VTN, VWCE, VWF, WNT4, WNT7B, ZFP91, ZP3

Column: 41467_2025_64381_MOESM8_ESM.xlsx-in-Unnamed_1
Genes (693): A2M, A2ML1, ABI3BP, ACAN, ADAM10, ADAM11, ADAM12, ADAM15, ADAM17, ADAM18, ADAM19, ADAM20, ADAM22, ADAM23, ADAM28, ADAM29, ADAM32, ADAM33, ADAM8, ADAM9, ADAMTS1, ADAMTS10, ADAMTS12, ADAMTS13, ADAMTS14, ADAMTS15, ADAMTS16, ADAMTS17, ADAMTS18, ADAMTS19, ADAMTS2, ADAMTS20, ADAMTS3, ADAMTS4, ADAMTS5, ADAMTS6, ADAMTS7, ADAMTS8, ADAMTS9, ADAMTSL1, ADAMTSL2, ADAMTSL3, ADAMTSL4, AEBP1, AGRN, AGT, AMBN, AMH, ANGPT1, ANGPT2, ANGPTL1, ANGPTL2, ANGPTL3, ANGPTL4, ANGPTL5, ANGPTL6, ANGPTL7, ANXA1, ANXA10, ANXA11, ANXA2, ANXA3, ANXA4, ANXA5, ANXA6, ANXA7, ANXA8L1, ANXA9, ARTN, ASPN, BCAN, BDNF, BGLAP, BGN, BMP1, BMP2, BMP3, BMP4, BMP6, BMP7, BMP8A, BMP8B, BMPER, BRINP2, BRINP3, BTC, C17orf58, C1QA, C1QB, C1QC, C1QL1, C1QL2, C1QL3, C1QL4, C1QTNF1, C1QTNF2, C1QTNF3, C1QTNF4, C1QTNF6, C1QTNF7, CBLN1, CBLN2, CBLN3, CBLN4, CCBE1, CCL19, CCL2, CCL25, CCL27, CCL28, CCL3, CCL3L3, CCL4, CCL4L2, CCL5, CCL8, CCN1, CCN2, CCN5, CD109, CD209, CELA2B, CFC1, CHAD, CHADL, CHRD, CHRDL1, CHRDL2, CILP, CLCF1, CLEC11A, CLEC14A, CLEC18A, CLEC18B, CLEC19A, CLEC1A, CLEC2B, CLEC2D, CLEC2L, CLEC3B, CLEC4A, CLEC7A, COCH, COL10A1, COL11A1, COL11A2, COL12A1, COL13A1, COL14A1, COL15A1, COL16A1, COL18A1, COL19A1, COL1A1, COL1A2, COL20A1, COL21A1, COL22A1, COL23A1, COL24A1, COL25A1, COL26A1, COL27A1, COL28A1, COL2A1, COL3A1, COL4A1, COL4A2, COL4A3, COL4A4, COL4A5, COL4A6, COL5A1, COL5A2, COL5A3, COL6A1, COL6A2, COL6A3, COL6A6, COL7A1, COL8A1, COL8A2, COL9A1, COL9A2, COL9A3, COLEC11, COLEC12, COLQ, CPAMD8, CRELD1, CRELD2, CRHBP, CRIM1, CRISPLD1, CRISPLD2, CRLF1, CRLF3, CSF1, CSH1, CSPG4, CSPG5, CST3, CSTA, CSTB, CTF1, CTHRC1, CTSA, CTSB, CTSC, CTSD, CTSF, CTSH, CTSK, CTSL, CTSO, CTSS, CTSV, CTSZ, CX3CL1, CXCL12, CXCL13, CXCL14, CXCL2, CXCL3, CXCL8, DCN, EBI3, ECM1, ECM2, EDA, EDIL3, EFEMP1, EFEMP2, EGF, EGFL6, EGFL7, EGFL8, EGFLAM, EGLN1, EGLN2, EGLN3, ELFN1, ELFN2, ELN, EMCN, EMID1, EMILIN1, EMILIN2, EMILIN3, EREG, EYS, F10, F12, F13A1, FAM20A, FAM20B, FAM20C, FBLN1, FBLN2, FBLN5, FBLN7, FBN1, FBN2, FBN3, FGF1, FGF10, FGF11, FGF12, FGF13, FGF14, FGF17, FGF18, FGF19, FGF2, FGF22, FGF3, FGF5, FGF7, FGF9, FGFBP3, FGL1, FGL2, FLT3LG, FN1, FNDC1, FRAS1, FREM1, FREM2, FREM3, FRZB, FST, FSTL1, FSTL3, GAS6, GDF10, GDF11, GDF15, GDF5, GDF6, GDF9, GH1, GH2, GLDN, GPC1, GPC2, GPC3, GPC4, GPC5, GPC6, GREM1, HAPLN1, HAPLN2, HAPLN3, HAPLN4, HBEGF, HCFC1, HCFC2, HGF, HGFAC, HHIP, HMCN1, HMCN2, HMSD, HPSE, HPSE2, HPX, HSPG2, HTRA1, HTRA3, HTRA4, HYAL1, HYAL2, HYAL3, IGF1, IGF2, IGFBP2, IGFBP3, IGFBP4, IGFBP5, IGFBP6, IGFBP7, IGFBPL1, IGSF10, IL11, IL12A, IL15, IL16, IL17D, IL18, IL19, IL1A, IL1B, IL1RN, IL34, IL5, IL6, IL7, IMPG1, IMPG2, INHA, INHBA, INHBB, INSL6, INTS14, INTS6L, ISM1, ISM2, ITIH2, ITIH4, ITIH5, KCP, KITLG, KY, LAMA1, LAMA2, LAMA3, LAMA4, LAMA5, LAMB1, LAMB2, LAMB3, LAMB4, LAMC1, LAMC2, LAMC3, LEFTY1, LEP, LGALS1, LGALS3, LGALS4, LGALS8, LGALS9, LGI1, LGI2, LGI4, LMAN1, LOX, LOXL1, LOXL2, LOXL3, LOXL4, LRG1, LTB, LTBP1, LTBP2, LTBP3, LTBP4, LUM, MASP1, MASP2, MATN1, MATN2, MATN3, MATN4, MDK, MEGF10, MEGF11, MEGF6, MEGF8, MEGF9, MEP1B, MFAP1, MFAP2, MFAP3, MFAP4, MFAP5, MFGE8, MGP, MMP11, MMP14, MMP15, MMP16, MMP17, MMP19, MMP2, MMP21, MMP23B, MMP24, MMP25, MMP28, MMRN1, MMRN2, MST1, MSTN, MUC1, MUC12, MUC19, MUC20, MUC3A, MUC4, MUC6, MXRA5, NCAN, NDNF, NELL1, NELL2, NGF, NGLY1, NID1, NID2, NODAL, NPNT, NRG1, NRG2, NRG3, NRG4, NRTN, NTF3, NTN1, NTN4, NTNG1, NTNG2, OGFOD1, OGFOD2, OGN, OIT3, OMD, OSM, OTOG, OVGP1, P4HA1, P4HA2, P4HA3, P4HTM, PAMR1, PAPLN, PAPPA, PAPPA2, PARM1, PCOLCE, PCOLCE2, PCSK5, PCSK6, PDGFA, PDGFB, PDGFC, PDGFD, PGF, PIK3IP1, PLAT, PLAU, PLG, PLOD1, PLOD2, PLOD3, PLXDC1, PLXDC2, PLXNA1, PLXNA2, PLXNA3, PLXNA4, PLXNB1, PLXNB2, PLXNB3, PLXNC1, PLXND1, PODN, PODNL1, POMZP3, POSTN, PRELP, PRG2, PRG4, PRL, PRSS12, PRSS3, PSPN, PTN, PXDN, PXDNL, PZP, RELN, RSPO1, RSPO2, RSPO3, RSPO4, S100A1, S100A10, S100A11, S100A13, S100A16, S100A2, S100A4, S100A6, S100A8, S100A9, S100B, S100P, S100Z, SBSPON, SCUBE1, SCUBE2, SCUBE3, SDC1, SDC2, SDC3, SDC4, SEMA3A, SEMA3B, SEMA3C, SEMA3D, SEMA3E, SEMA3F, SEMA3G, SEMA4A, SEMA4B, SEMA4C, SEMA4D, SEMA4F, SEMA4G, SEMA5A, SEMA5B, SEMA6A, SEMA6B, SEMA6C, SEMA6D, SEMA7A, SERPINA1, SERPINA3, SERPINB1, SERPINB6, SERPINB8, SERPINB9, SERPIND1, SERPINE1, SERPINE2, SERPINE3, SERPINF1, SERPINF2, SERPING1, SERPINH1, SERPINI1, SERPINI2, SFRP1, SFRP2, SFRP4, SFRP5, SFTPB, SFTPD, SHH, SLIT1, SLIT2, SLIT3, SLPI, SMOC1, SMOC2, SNED1, SPARC, SPARCL1, SPOCK1, SPOCK2, SPOCK3, SPON1, SPON2, SPP1, SRGN, SRPX, SRPX2, ST14, SULF1, SULF2, SVEP1, TCHH, TECTA, TGFA, TGFB1, TGFB2, TGFB3, TGFBI, TGM1, TGM2, THBS1, THBS2, THBS3, THBS4, THSD4, TIMP1, TIMP2, TIMP3, TIMP4, TINAGL1, TLL1, TLL2, TNC, TNF, TNFAIP6, TNFSF10, TNFSF12, TNFSF13B, TNFSF18, TNFSF4, TNFSF9, TNR, TNXB, TPO, TSKU, TSPEAR, VCAN, VEGFA, VEGFB, VEGFC, VIT, VTN, VWA1, VWA2, VWA3A, VWA3B, VWA5A, VWA5B1, VWA5B2, VWC2, VWC2L, VWCE, VWDE, VWF, WFIKKN1, WFIKKN2, WIF1, WNT10B, WNT11, WNT16, WNT2B, WNT3, WNT4, WNT5A, WNT5B, WNT7A, WNT7B, WNT8B, WNT9A, ZFP91, ZP3, ZPLD1

Column: 41467_2025_64381_MOESM9_ESM.xlsx-in-Unnamed_1
Genes (599): A2M, A2ML1, ABI3BP, ADAM11, ADAM12, ADAM15, ADAM17, ADAM18, ADAM19, ADAM28, ADAM29, ADAM32, ADAM33, ADAM8, ADAM9, ADAMTS1, ADAMTS10, ADAMTS12, ADAMTS13, ADAMTS14, ADAMTS15, ADAMTS16, ADAMTS17, ADAMTS18, ADAMTS19, ADAMTS2, ADAMTS20, ADAMTS3, ADAMTS4, ADAMTS5, ADAMTS6, ADAMTS7, ADAMTS8, ADAMTS9, ADAMTSL2, ADAMTSL3, ADAMTSL4, AEBP1, AGRN, AGT, AMBN, AMH, ANGPT1, ANGPT2, ANGPTL1, ANGPTL2, ANGPTL3, ANGPTL4, ANGPTL5, ANGPTL7, ANXA1, ANXA11, ANXA2, ANXA3, ANXA4, ANXA5, ANXA6, ANXA7, ARTN, ASPN, BCAN, BDNF, BGLAP, BGN, BMP1, BMP2, BMP3, BMP4, BMP6, BMP7, BMP8A, BMP8B, BMPER, BRINP2, BRINP3, BTC, C17orf58, C1QA, C1QB, C1QC, C1QL1, C1QL2, C1QL3, C1QTNF1, C1QTNF2, C1QTNF3, C1QTNF4, C1QTNF6, CBLN1, CBLN2, CBLN3, CBLN4, CCBE1, CCL2, CCL25, CCL27, CCL28, CCL3, CCL3L3, CCL4, CCL4L2, CCL5, CCN1, CCN2, CD109, CD209, CHADL, CHRD, CHRDL1, CHRDL2, CILP, CLCF1, CLEC11A, CLEC18B, CLEC2B, CLEC2D, CLEC2L, CLEC4A, CLEC7A, COCH, COL10A1, COL11A1, COL11A2, COL12A1, COL13A1, COL14A1, COL15A1, COL16A1, COL18A1, COL19A1, COL1A1, COL1A2, COL20A1, COL21A1, COL22A1, COL23A1, COL24A1, COL25A1, COL26A1, COL27A1, COL28A1, COL2A1, COL4A1, COL4A2, COL4A3, COL4A4, COL4A5, COL4A6, COL5A1, COL5A2, COL5A3, COL6A1, COL6A2, COL6A3, COL6A6, COL7A1, COL9A1, COL9A2, COL9A3, COLEC11, COLEC12, CPAMD8, CRELD1, CRELD2, CRHBP, CRIM1, CRISPLD1, CRISPLD2, CRLF1, CRLF3, CSF1, CSH1, CSPG4, CSPG5, CST3, CSTB, CTF1, CTHRC1, CTSA, CTSB, CTSC, CTSD, CTSF, CTSH, CTSK, CTSL, CTSO, CTSS, CTSV, CTSZ, CX3CL1, CXCL12, CXCL13, CXCL14, CXCL2, CXCL3, DCN, EBI3, ECM1, ECM2, EDA, EDIL3, EFEMP1, EFEMP2, EGF, EGFL6, EGFL7, EGFL8, EGFLAM, EGLN1, EGLN2, EGLN3, ELFN1, ELFN2, ELN, EMCN, EMID1, EMILIN1, EMILIN2, EMILIN3, EYS, F10, F12, F13A1, FAM20A, FAM20B, FAM20C, FBLN1, FBLN2, FBLN5, FBLN7, FBN1, FBN2, FBN3, FGF1, FGF10, FGF11, FGF12, FGF13, FGF14, FGF17, FGF18, FGF19, FGF2, FGF22, FGF5, FGF7, FGF9, FGFBP3, FLT3LG, FN1, FNDC1, FREM1, FREM2, FREM3, FRZB, FST, FSTL1, FSTL3, GAS6, GDF10, GDF11, GDF15, GDF5, GDF6, GDF9, GH1, GLDN, GPC1, GPC2, GPC3, GPC4, GPC5, GREM1, HAPLN1, HAPLN2, HAPLN3, HAPLN4, HBEGF, HCFC1, HCFC2, HGF, HGFAC, HHIP, HMCN1, HMCN2, HMSD, HPSE2, HPX, HSPG2, HTRA1, HYAL1, HYAL2, HYAL3, IGF1, IGFBP2, IGFBP3, IGFBP4, IGFBP5, IGFBP6, IGFBP7, IGFBPL1, IGSF10, IL11, IL12A, IL15, IL16, IL17D, IL18, IL19, IL1B, IL34, IL7, IMPG2, INHA, INHBA, INHBB, INSL6, INTS14, INTS6L, ISM1, ITIH2, ITIH4, ITIH5, KCP, KITLG, KY, LAMA1, LAMA2, LAMA3, LAMA4, LAMA5, LAMB1, LAMB2, LAMB3, LAMB4, LAMC1, LAMC2, LAMC3, LEFTY1, LEP, LGALS1, LGALS3, LGALS8, LGALS9, LGI1, LGI2, LGI4, LMAN1, LOX, LOXL1, LOXL2, LOXL3, LOXL4, LRG1, LTBP1, LTBP2, LTBP3, LTBP4, LUM, MASP1, MASP2, MATN2, MATN4, MDK, MEGF10, MEGF11, MEGF6, MEGF8, MEGF9, MEP1B, MFAP1, MFAP2, MFAP3, MFAP4, MFGE8, MGP, MMP11, MMP14, MMP15, MMP16, MMP17, MMP2, MMP24, MMP25, MMP28, MMRN1, MMRN2, MST1, MSTN, MUC1, MUC12, MUC4, MUC6, MXRA5, NCAN, NDNF, NELL2, NGF, NGLY1, NID1, NID2, NODAL, NPNT, NRG1, NRG2, NRG3, NRG4, NTF3, NTN1, NTNG1, NTNG2, OGFOD1, OGFOD2, OGN, OIT3, OVGP1, P4HA1, P4HA2, P4HA3, P4HTM, PAMR1, PAPLN, PAPPA, PAPPA2, PARM1, PCOLCE, PCOLCE2, PCSK5, PCSK6, PDGFA, PDGFB, PDGFC, PDGFD, PGF, PIK3IP1, PLAT, PLAU, PLG, PLOD1, PLOD2, PLOD3, PLXDC1, PLXDC2, PLXNA1, PLXNA2, PLXNA3, PLXNA4, PLXNB1, PLXNB2, PLXNC1, PLXND1, PODNL1, POMZP3, PRG4, PRL, PRSS12, PRSS3, PSPN, PTN, PXDN, PXDNL, PZP, RELN, RSPO2, RSPO3, RSPO4, S100A1, S100A10, S100A11, S100A13, S100A16, S100A2, S100A4, S100A6, S100A8, S100A9, S100B, SBSPON, SCUBE1, SCUBE2, SCUBE3, SDC1, SDC2, SDC3, SDC4, SEMA3A, SEMA3B, SEMA3C, SEMA3D, SEMA3E, SEMA3F, SEMA4A, SEMA4B, SEMA4C, SEMA4D, SEMA4F, SEMA4G, SEMA5A, SEMA5B, SEMA6A, SEMA6B, SEMA6C, SEMA7A, SERPINA1, SERPINB1, SERPINB6, SERPINB8, SERPINB9, SERPIND1, SERPINE1, SERPINE2, SERPINE3, SERPINF1, SERPINF2, SERPING1, SERPINH1, SERPINI1, SFRP1, SFRP2, SFRP4, SFTPB, SFTPD, SLIT1, SLIT2, SLIT3, SMOC1, SNED1, SPARC, SPARCL1, SPOCK1, SPOCK2, SPOCK3, SPON1, SPON2, SPP1, SRGN, SRPX, SRPX2, SULF1, SULF2, SVEP1, TCHH, TGFA, TGFB1, TGFB2, TGFB3, TGFBI, TGM1, THBS1, THBS2, THBS3, THBS4, THSD4, TIMP1, TIMP2, TIMP3, TIMP4, TLL1, TLL2, TNC, TNFSF10, TNFSF12, TNFSF13B, TNFSF4, TNFSF9, TNR, TNXB, TSKU, VCAN, VEGFA, VEGFB, VEGFC, VIT, VTN, VWA1, VWA3B, VWA5A, VWA5B1, VWA5B2, VWC2, VWC2L, VWCE, VWF, WFIKKN1, WFIKKN2, WIF1, WNT10B, WNT11, WNT16, WNT2B, WNT3, WNT4, WNT5A, WNT7A, WNT7B, WNT9A, ZFP91, ZP3

Column: 41467_2025_64381_MOESM10_ESM.xlsx-in-Supplementary_Data_8_A_list_of_potential_LGALS3_regulators
Genes (23): CTNNB1, EGR1, EGR2, ELF1, FOXJ1, HES1, IRF1, JUN, JUND, KLF4, LEF1, MAFF, NR4A1, NRG1, PAX6, POU2F2, SALL3, SOX9, SPI1, TCF7L2, TFAP2C, ZFP36L1, ZFP36L2

Column: 41467_2025_64381_MOESM10_ESM.xlsx-in-Unnamed_1
Genes (24): CTNNB1, EGR1, EGR2, ELF1, FOXJ1, HES1, IRF1, JUN, JUND, KLF4, LEF1, MAFF, NR4A1, NRG1, PAX6, POU2F2, SALL3, SOX9, SPI1, TCF7L2, TF, TFAP2C, ZFP36L1, ZFP36L2

Column: 41467_2025_64381_MOESM11_ESM.xlsx-in-Unnamed_1
Genes (674): A2M, A2ML1, ABI3BP, ACAN, ADAM10, ADAM11, ADAM12, ADAM15, ADAM17, ADAM18, ADAM19, ADAM21, ADAM22, ADAM23, ADAM28, ADAM29, ADAM32, ADAM33, ADAM8, ADAM9, ADAMTS1, ADAMTS10, ADAMTS12, ADAMTS13, ADAMTS14, ADAMTS15, ADAMTS16, ADAMTS17, ADAMTS18, ADAMTS19, ADAMTS2, ADAMTS20, ADAMTS3, ADAMTS4, ADAMTS5, ADAMTS7, ADAMTS8, ADAMTS9, ADAMTSL1, ADAMTSL2, ADAMTSL3, ADAMTSL4, AEBP1, AGRN, AGT, AMBN, AMH, ANGPT1, ANGPT2, ANGPTL1, ANGPTL2, ANGPTL4, ANGPTL6, ANGPTL7, ANXA1, ANXA10, ANXA11, ANXA13, ANXA2, ANXA3, ANXA4, ANXA5, ANXA6, ANXA7, ANXA9, ARTN, ASPN, BCAN, BDNF, BGLAP, BMP1, BMP2, BMP3, BMP4, BMP6, BMP7, BMP8A, BMP8B, BMPER, BRINP2, BRINP3, BTC, C17orf58, C1QB, C1QC, C1QL1, C1QL2, C1QL3, C1QL4, C1QTNF1, C1QTNF2, C1QTNF3, C1QTNF4, C1QTNF6, C1QTNF7, CBLN1, CBLN2, CBLN3, CBLN4, CCBE1, CCL19, CCL2, CCL25, CCL27, CCL28, CCL3, CCL3L3, CCL4L2, CCL5, CCN1, CCN2, CD109, CD209, CDCP2, CELA2B, CFC1, CHAD, CHADL, CHRD, CHRDL1, CHRDL2, CLCF1, CLEC11A, CLEC14A, CLEC18A, CLEC18B, CLEC19A, CLEC2B, CLEC2D, CLEC2L, CLEC4A, CLEC5A, CLEC7A, COCH, COL10A1, COL11A2, COL12A1, COL13A1, COL14A1, COL15A1, COL16A1, COL17A1, COL18A1, COL19A1, COL1A1, COL1A2, COL20A1, COL21A1, COL22A1, COL23A1, COL24A1, COL25A1, COL26A1, COL27A1, COL28A1, COL2A1, COL3A1, COL4A1, COL4A2, COL4A3, COL4A4, COL4A5, COL4A6, COL5A1, COL5A2, COL5A3, COL6A1, COL6A2, COL6A3, COL6A6, COL7A1, COL8A1, COL9A1, COL9A2, COL9A3, COLEC10, COLEC11, COLEC12, COLQ, COMP, CPAMD8, CRELD1, CRELD2, CRHBP, CRIM1, CRISPLD1, CRISPLD2, CRLF1, CRLF3, CSF1, CSH1, CSPG4, CSPG5, CST3, CSTA, CSTB, CTF1, CTHRC1, CTSA, CTSB, CTSC, CTSD, CTSF, CTSH, CTSK, CTSL, CTSO, CTSS, CTSV, CTSZ, CX3CL1, CXCL1, CXCL12, CXCL13, CXCL14, CXCL2, CXCL3, CXCL5, CXCL6, CXCL8, DCN, EBI3, ECM1, ECM2, EDA, EDIL3, EFEMP1, EFEMP2, EGF, EGFL6, EGFL7, EGFL8, EGFLAM, EGLN1, EGLN2, EGLN3, ELFN1, ELFN2, ELN, EMCN, EMID1, EMILIN1, EMILIN2, EMILIN3, EYS, F10, F12, F13A1, F7, FAM20A, FAM20B, FAM20C, FBLN1, FBLN2, FBLN5, FBLN7, FBN1, FBN3, FCN1, FGF1, FGF10, FGF11, FGF12, FGF13, FGF14, FGF17, FGF18, FGF19, FGF2, FGF22, FGF5, FGF7, FGF9, FGFBP3, FGL2, FLT3LG, FN1, FNDC1, FRAS1, FREM1, FREM2, FREM3, FRZB, FST, FSTL1, FSTL3, GAS6, GDF10, GDF11, GDF15, GDF5, GDF6, GDF9, GDNF, GH1, GLDN, GPC1, GPC2, GPC3, GPC4, GPC5, GREM1, HAPLN1, HAPLN2, HAPLN3, HAPLN4, HBEGF, HCFC1, HCFC2, HGF, HGFAC, HMCN1, HMSD, HPSE2, HPX, HRNR, HSPG2, HTRA1, HTRA3, HTRA4, HYAL1, HYAL2, HYAL3, IGF1, IGFBP2, IGFBP4, IGFBP5, IGFBP6, IGFBP7, IGFBPL1, IGSF10, IL11, IL12A, IL15, IL16, IL17D, IL18, IL1A, IL1B, IL1RN, IL23A, IL34, IL5, IL7, IMPG1, IMPG2, INHA, INHBA, INHBB, INHBC, INHBE, INSL6, INTS14, INTS6L, ISM1, ISM2, ITIH2, ITIH4, ITIH5, KCP, KITLG, KY, LAMA1, LAMA2, LAMA3, LAMA4, LAMA5, LAMB1, LAMB2, LAMB3, LAMB4, LAMC1, LAMC2, LAMC3, LEFTY1, LEP, LGALS1, LGALS3, LGALS4, LGALS8, LGALS9, LGI1, LGI2, LGI3, LGI4, LIF, LMAN1, LOX, LOXL1, LOXL2, LOXL3, LOXL4, LPA, LTBP1, LTBP2, LTBP3, LTBP4, LUM, MASP1, MASP2, MATN2, MATN3, MATN4, MDK, MEGF10, MEGF11, MEGF6, MEGF8, MEGF9, MEP1B, MFAP1, MFAP2, MFAP3, MFAP4, MFAP5, MFGE8, MGP, MMP11, MMP14, MMP15, MMP16, MMP17, MMP19, MMP2, MMP21, MMP23B, MMP24, MMP25, MMP28, MMRN1, MMRN2, MST1, MSTN, MUC1, MUC12, MUC13, MUC19, MUC20, MUC4, MUC6, MXRA5, NCAN, NDNF, NELL1, NELL2, NGF, NGLY1, NID1, NID2, NODAL, NPNT, NRG1, NRG2, NRG4, NRTN, NTF3, NTN1, NTN4, NTN5, NTNG1, NTNG2, OGFOD1, OGFOD2, OGN, OMD, OTOG, OVGP1, P4HA1, P4HA2, P4HA3, P4HTM, PAMR1, PAPLN, PAPPA, PAPPA2, PARM1, PCOLCE, PCOLCE2, PCSK5, PCSK6, PDGFA, PDGFB, PDGFC, PGF, PIK3IP1, PLAT, PLAU, PLG, PLOD1, PLOD2, PLOD3, PLXDC1, PLXDC2, PLXNA1, PLXNA2, PLXNA3, PLXNA4, PLXNB1, PLXNB2, PLXNB3, PLXNC1, PLXND1, PODN, PODNL1, POMZP3, PRELP, PRG2, PRG4, PRL, PRSS12, PRSS3, PSPN, PTN, PXDN, PXDNL, PZP, RELN, RSPO1, RSPO2, RSPO3, RSPO4, S100A1, S100A10, S100A11, S100A13, S100A16, S100A2, S100A4, S100A6, S100A8, S100A9, S100B, S100G, S100P, SBSPON, SCUBE1, SCUBE2, SCUBE3, SDC1, SDC2, SDC3, SDC4, SEMA3B, SEMA3C, SEMA3D, SEMA3E, SEMA3F, SEMA4A, SEMA4B, SEMA4C, SEMA4D, SEMA4F, SEMA4G, SEMA5A, SEMA5B, SEMA6A, SEMA6B, SEMA6C, SEMA6D, SEMA7A, SERPINA1, SERPINA3, SERPINB1, SERPINB6, SERPINB8, SERPINB9, SERPIND1, SERPINE1, SERPINE2, SERPINE3, SERPINF1, SERPINF2, SERPING1, SERPINH1, SERPINI1, SERPINI2, SFRP1, SFRP2, SFRP4, SFTA2, SFTPB, SFTPD, SHH, SLIT1, SLIT2, SLIT3, SLPI, SMOC1, SMOC2, SNED1, SPARC, SPARCL1, SPOCK1, SPOCK2, SPOCK3, SPON1, SPON2, SPP1, SRGN, SRPX, SRPX2, ST14, SULF1, SULF2, SVEP1, TCHH, TECTA, TGFA, TGFB1, TGFB2, TGFB3, TGFBI, TGM1, TGM2, THBS1, THBS2, THBS3, THBS4, THSD4, TIMP1, TIMP2, TIMP3, TIMP4, TLL1, TLL2, TNC, TNFAIP6, TNFSF10, TNFSF12, TNFSF13B, TNFSF4, TNFSF9, TNN, TNR, TNXB, TPO, TSKU, VCAN, VEGFA, VEGFB, VEGFC, VIT, VTN, VWA1, VWA2, VWA3A, VWA3B, VWA5A, VWA5B1, VWA5B2, VWC2, VWC2L, VWCE, VWDE, VWF, WFIKKN1, WFIKKN2, WIF1, WNT10B, WNT11, WNT16, WNT2B, WNT3, WNT3A, WNT4, WNT5A, WNT5B, WNT7A, WNT7B, WNT8B, WNT9A, WNT9B, ZFP91, ZP3

Column: 41467_2025_64381_MOESM12_ESM.xlsx-in-Unnamed_1
Genes (79): A2ML1, ADAM15, ADAM28, ADAMTS9, AGRN, ANXA1, BDNF, BMP2, BMP4, BMPER, BRINP3, CCBE1, COL18A1, COL1A2, COL27A1, COL3A1, COL4A1, COL4A2, COLEC11, CRLF1, CTSA, CTSD, ECM2, ELFN1, ELN, EYS, FBN1, FGF12, FGF14, FRAS1, FREM2, GPC3, GPC4, GPC5, HSPG2, HYAL2, IGF1, IGFBP4, LAMA1, LAMA5, LAMB1, LAMB2, LAMC1, LAMC3, LGI4, LTBP1, MASP1, MEGF10, MEGF11, MGP, MMP15, NID1, NTN1, NTNG1, NTNG2, P4HA2, PCOLCE, PLOD3, PLXNA1, PLXNA2, PLXNB1, PLXND1, PRSS12, SCUBE2, SDC2, SEMA5A, SEMA6A, SEMA6B, SERPINE1, SMOC1, SPARC, SPARCL1, SPOCK1, SPP1, SVEP1, THBS1, TNR, VWA3B, WFIKKN2

Column: 41467_2025_64381_MOESM13_ESM.xlsx-in-Unnamed_1
Genes (113): A2ML1, ADAM15, ADAM22, ADAM28, ADAMTS9, ADAMTSL1, AGRN, ANXA1, BDNF, BMP2, BMP4, BMPER, BRINP3, CCBE1, COL18A1, COL1A2, COL27A1, COL2A1, COL3A1, COL4A1, COL4A2, COLEC11, CRLF1, CSTB, CTSA, CTSD, ECM2, ELFN1, ELN, EYS, FAM20C, FBN1, FBN2, FBN3, FGF12, FGF13, FGF14, FRAS1, FREM2, GDF11, GPC3, GPC4, GPC5, GPC6, HCFC1, HMCN2, HSPG2, HYAL2, IGF1, IGFBP4, LAMA1, LAMA5, LAMB1, LAMB2, LAMC1, LAMC3, LEP, LGI3, LGI4, LTBP1, MASP1, MATN4, MEGF10, MEGF11, MEGF8, MEGF9, MGP, MMP15, MUC12, MUC3A, MUC4, NGLY1, NID1, NRG3, NTN1, NTNG1, NTNG2, P4HA2, P4HA3, P4HTM, PCOLCE, PLOD3, PLXNA1, PLXNA2, PLXNA3, PLXNA4, PLXNB1, PLXND1, PODN, PRSS12, PXDN, RELN, SCUBE2, SCUBE3, SDC2, SEMA3E, SEMA5A, SEMA6A, SEMA6B, SERPINE1, SMOC1, SPARC, SPARCL1, SPOCK1, SPP1, SVEP1, TCHH, TECTA, TGM1, THBS1, TNR, VWA3B, WFIKKN2

Column: 41467_2025_64381_MOESM14_ESM.xlsx-in-Unnamed_1
Genes (124): A2ML1, ADAM15, ADAM22, ADAM28, ADAM33, ADAMTS9, ADAMTSL1, AGRN, ANXA1, BDNF, BMP2, BMP4, BMPER, BRINP3, CCBE1, COL18A1, COL1A2, COL27A1, COL28A1, COL2A1, COL3A1, COL4A1, COL4A2, COLEC11, CRLF1, CSTB, CTSA, CTSD, ECM2, EGLN2, ELFN1, ELN, EYS, FAM20C, FBN1, FBN2, FBN3, FGF12, FGF13, FGF14, FNDC1, FRAS1, FREM2, FREM3, GDF11, GPC3, GPC4, GPC5, GPC6, HCFC1, HMCN2, HSPG2, HYAL2, IGF1, IGF2, IGFBP4, KY, LAMA1, LAMA2, LAMA5, LAMB1, LAMB2, LAMC1, LAMC3, LEP, LGI4, LTBP1, MASP1, MATN4, MEGF10, MEGF11, MEGF8, MEGF9, MGP, MMP15, MUC12, MUC3A, MUC4, MUC6, NGLY1, NID1, NRG3, NTN1, NTNG1, NTNG2, P4HA2, P4HA3, P4HTM, PCOLCE, PLOD3, PLXNA1, PLXNA2, PLXNA3, PLXNA4, PLXNB1, PLXND1, PODN, PRSS12, PXDN, RELN, SCUBE2, SCUBE3, SDC2, SEMA3E, SEMA5A, SEMA6A, SEMA6B, SERPINE1, SHH, SMOC1, SPARC, SPARCL1, SPOCK1, SPP1, SRPX2, SVEP1, TCHH, TECTA, TGM1, THBS1, TNR, TPO, VWA3B, WFIKKN2
